Paper: PMC3516553
Source: Rummagene, which extracts columns of genes from supplementary tables. Genes are given as human symbols even where the study used another organism, and not in the table's order.

Column: pgen.1003074.s004.doc-0-Gene
Caption: or fertility, nor were there any likely candidates based on pathogenicity bioinformatic prediction programs (**Table S2**)  Compound Heterozygous variants identified in V2. Compound heterozygous variants identified in V2 filtered as detailed in Material and Methods. a = Wellcome Trust Centre for Human Genetics Whole Genome Sequence data, Freeze 3. b = Exome Variant Server. c = SIFT Probability of being pathogenic; 0 = highest; 1 = lowest. d = Polyphen2 Probability of being pathogenic: 0 = lowest; 1 = highest. e = PhyloP, measures conservation at individual columns of nucleotides. f = PhastCons, is a hidden Markov model-based method that estimates the probability that each nucleotide belongs to a conserved element. g = GERP, Genomic Evolutionary Rate Profiling (GERP) (35 species alignment) conservation score.(DOC)  Click here for additional data file
Genes (12): COL3A1, OBSCN, XIRP1, EPPK1, CAPN14, TRPM5, FER1L6, CHD7, CTNNAL1, ZDBF2, CROCC, ZNF792

Column: pgen.1003074.s003.doc-0-A2BP1
Caption: genes known or suspected to be associated with ataxia were selected for targeted capture (**Table S1**)  Ataxia genes screened by targeted next generation sequencing. The panel included 117 genes known to cause ataxia in humans, in animal models or were considered likely candidates based on function.(DOC)  Click here for additional data file
Genes (28): AAAS, ATXN3, AARS1, AGTPBP1, ATP2B2, CACNA1A, CACNB4, AFF1, BEAN1, AHI1, CEP290, ATN1, ATXN1, ARL13B, CARS2, ABCB7, ATXN2, ATM, APTX, AIFM1, COQ8A, ATXN7, AARS2, ATCAY, ATXN10, AFG3L2, CC2D2A, CARS1

Column: pgen.1003074.s003.doc-0-CHD6
Genes (27): EN2, HARS1, DARS1, KCNJ10, GAN, EEF2, FXN, GRM1, FGF14, DST, ITPR1, DNAJC19, IARS1, EPRS1, KCNA1, EN1, GRID2, INPP5E, HERC1, HARS2, DARS2, FARS2, EARS2, IARS2, FARSB, KARS1, FARSA

Column: pgen.1003074.s003.doc-0-KCNJ6
Genes (25): RORA, RARS1, PARS2, LARS1, PRKCG, RELN, PRPS1, PLEKHG4, MRE11, RAB3A, PSAP, RARS2, NPHP1, SACS, PPP2R2B, NARS1, NARS2, RPGRIP1L, MARS2, SARS2, LARS2, KLHL1, OFD1, RUBCN, MYO5A

Column: pgen.1003074.s003.doc-0-SCN1A
Genes (27): TMEM67, WARS1, TDP1, SLC1A3, TTBK2, YARS2, SYNE2, VARS1, USP14, SYNE1, SPTBN2, SIL1, SETX, SLC12A6, TTPA, WARS2, TRPC3, VARS2, TBP, SLC6A19, TMEM216, SNAP25, YARS1, TARS1, TINF2, TARS2, VLDLR
